Paper: PMC12259253
Source: Rummagene, which extracts columns of genes from supplementary tables. Genes are given as human symbols even where the study used another organism, and not in the table's order.

Column: jci-135-177310-s231.xlsx-Figure_5C-Biomarker
Genes (17): B2M, CD274, CD276, CD4, CD47, CD68, CD8A, DNA2, FOXP3, GAPDH, HAVCR2, IDO1, LAG3, PDCD1LG2, VIM, VSIR, VTCN1
